Paper: PMC4583245
Source: Rummagene, which extracts columns of genes from supplementary tables. Genes are given as human symbols even where the study used another organism, and not in the table's order.

Column: pgen.1005498.s016.xlsx-S7_table-Gene_name
Caption: P450, Family 2, Subfamily F, Polypeptide 1 (ENSG00000197446), and DLL3 (Delta-like 3 (Drosophila)) (ENSG00000090932) (**S7 Table**)  Annotation of the 16 CpG sites highlighted in meQTL.(XLSX)  Click here for additional data file
Genes (9): AXL, CYP2A7, CYP2F1, DLL3, EGLN2, FBXO17, FBXO27, LTBP4, PRX

Column: pgen.1005498.s016.xlsx-S7_table-Ensembl_ID
Genes (8): AXL, CYP2A7, CYP2F1, DLL3, EGLN2, FBXO17, FBXO27, PRX

Column: pgen.1005498.s011.xlsx-S2_table-Unnamed_2
Caption: genome-wide significance threshold within a 4.2 Mb region on 19q13.2 (chr19:39546965–43710562; according to GRCh37/hg19) (**S2 Table**)  Cohort-specific GWAS and meta-analysis results for the 719 genome-wide significant SNPs on 19q13.2.(XLSX)  Click here for additional data file
Genes (21): ACTMAP, AKT2, AXL, CCNP, COQ8B, CYP2A6, CYP2A7, CYP2B6, CYP2F1, HNRNPUL1, ITPKC, LTBP4, MAP3K10, MIA, NUMBL, PLD3, PSG4, SHKBP1, SNRPA, SPTBN4, TTC9B
